Gene lists read by software from the paper's tables and supplementary files (Rummagene). Names were converted to human gene symbols, whatever the organism studied; row order is not kept.

Genes (141): CPNE6, RNASE10, TOX4, RIPK3, JPH4, TM9SF1, ADCY4, OR4E2, RNASE8, NOVA1, NFATC4, TEP1, LRP10, NEDD8, PIP4P1, KLHL33, MYH7, IL25, TMEM253, SALL2, RNASE9, RPGRIP1, IPO4, OR4K2, OR4N2, ACIN1, OSGEP, PSME1, LTB4R, RABGGTA, RAB2B, PPP1R3E, OR4K15, NRL, PSMB5, LTB4R2, NOP9, TINF2, OR4K5, MRPL52, THTPA, PCK2, SLC22A17, APEX1, OR10G3, OR11H6, IRF9, HOMEZ, RNASE2, C14orf93, DHRS4, OR4L1, EDDM3A, METTL17, ABHD4, FITM1, STXBP6, FOXG1, RNASE12, POTEG, MMP14, OR4K1, REM2, OR11G2, RBM23, AJUBA, RNASE6, OR4K17, MYH6, CMA1, OR4M1, EMC9, RNASE3, ARHGEF40, GZMB, DHRS4L2, NEDD8-MDP1, OXA1L, ANG, GMPR2, CTSG, RNASE7, SLC39A2, C14orf119, RNASE11, RNASE1, TSSK4, SLC7A8, EDDM3B, SLC7A7, RNASE4, CMTM5, OR6S1, PNP, OR4K14, TGM1, POTEM, OR5AU1, CBLN3, RNASE13, DHRS1, METTL3, NYNRIN, OR11H2, PSME2, HNRNPC, TPPP2, CCNB1IP1, EFS, TTC5, DHRS2, HAUS4, BCL2L2-PABPN1, AP1G2, OR4K13, ZNF219, RNF31, MDP1, GZMH, OR11H12, DCAF11, OR11H4, CHMP4A, PARP2, SUPT16H, CDH24, REC8, NDRG2, DAD1, OR4Q3, NGDN, CARMIL3, PSMB11, CIDEB, SDR39U1, CEBPE, OR4N5, OR10G2, ZFHX2, KHNYN, PABPN1
Column: NIHMS517488-supplement-5.xlsx-del_genes_annotated_HNSC_txt-14q11_2
Caption: to 95 in endometrial cancer; 42% were amplification peaks and 58% were deletion peaks; **Supplementary Table 3**

Genes (45): PRR18, PNLDC1, AGPAT4, MAS1, AFDN, MPC1, WTAP, C6orf120, TCP1, FAM120B, PSMB1, PDE10A, TBP, CEP43, DACT2, GPR31, DYNLT2, DLL1, FNDC1, SMOC2, UNC93A, THBS2, PLG, SFT2D1, SLC22A1, RPS6KA2, KIF25, ERMARD, MRPL18, ACAT2, PACRG, LPA, PDCD2, SOD2, CCR6, TAGAP, WDR27, FRMD1, RNASET2, SLC22A2, IGF2R, TTLL2, SLC22A3, TBXT, C6orf118
Column: NIHMS517488-supplement-5.xlsx-del_genes_annotated_HNSC_txt-6q26
Caption: to 95 in endometrial cancer; 42% were amplification peaks and 58% were deletion peaks; **Supplementary Table 3**

Genes (27): UBE2M, ZNF497, ZNF544, ZNF329, C19orf18, ZNF417, ZSCAN18, ZNF324B, ZNF446, ZNF418, ZNF324, ZNF8, RPS5, CHMP2A, ZSCAN22, SLC27A5, ZNF274, ZNF135, ZNF256, ZBTB45, ZNF606, ZNF837, ZSCAN1, ZNF814, MZF1, A1BG, ZNF584
Column: NIHMS517488-supplement-5.xlsx-del_genes_annotated_HNSC_txt-19q13_43
Caption: to 95 in endometrial cancer; 42% were amplification peaks and 58% were deletion peaks; **Supplementary Table 3**

Genes (170): CHAC1, KNL1, KLF13, SORD, MAPKBP1, CCDC9B, CDIN1, CYFIP1, EIF2AK4, NUSAP1, CKMT1B, GOLGA6L6, RMDN3, APBA2, CDAN1, JMJD7-PLA2G4B, TRPM1, TMEM87A, POTEB, EXD1, ZFYVE19, DLL4, PAK6, NPAP1, CHRNA7, HAUS2, TGM7, DUOX2, LRRC57, PPIP5K1, GOLGA8B, FRMD5, NIPA1, PLA2G4E, GJD2, TJP1, PLA2G4F, CHRM5, ENTREP2, CAPN3, SLC30A4, ARHGAP11B, UBR1, AQR, COXFA4L3, EPB42, SPRED1, GABRB3, SHF, MAGEL2, KATNBL1, MAP1A, OTUD7A, SLC28A2, EMC4, OR4N4, ZNF770, GOLGA8A, LPCAT4, SNURF, JMJD7, OR4M2, CATSPER2, RTF1, PLA2G4D, CHRFAM7A, SERF2, SPINT1, FSIP1, TTBK2, MTMR10, UBE3A, VPS39, RYR3, LTK, TSLIG3B, VPS18, CKMT1A, TUBGCP5, DNAJC17, BMF, PATL2, STRC, CCDC32, ELL3, BLOC1S6, ANKRD63, PLA2G4B, NUTM1, SPTBN5, ATP10A, IVD, TERB2, GABRG3, NDN, DUOX1, RPAP1, HERC2, LCMT2, MFAP1, MGA, PGBD4, ACTC1, GREM1, CTDSPL2, TRIM69, PLCB2, NIPA2, TYRO3, FAN1, INO80, GOLM2, AVEN, SCG5, THBS1, RASGRP1, GCHFR, DISP2, GOLGA8G, DUOXA1, ARHGAP11A, NDUFAF1, ZSCAN29, MKRN3, HYPK, SNAP23, PDIA3, CCNDBP1, GABRA5, NSMCE3, GATM, GANC, DPH6, TMCO5A, RHOV, STARD9, DUOXA2, NOP10, GOLGA6L1, KNSTRN, RAD51, BAHD1, OIP5, PHGR1, SPG11, OCA2, MEIS2, EMC7, EHD4, C15orf62, TGM5, GPR176, SLC12A6, ITPKA, SQOR, ZNF106, SERINC4, WDR76, RPUSD2, TMEM62, CHST14, FMN1, GOLGA8F, PPP1R14D, SRP14, MAPDA, TUBGCP4, EIF3J, SNRPN, AFG2B
Column: NIHMS517488-supplement-5.xlsx-del_genes_annotated_HNSC_txt-15q15_1
Caption: to 95 in endometrial cancer; 42% were amplification peaks and 58% were deletion peaks; **Supplementary Table 3**

Genes (61): SERPINB13, ME2, RAX, MC4R, RAB27B, DYNAP, CCDC68, SERPINB7, PIGN, MEX3C, CPLX4, BCL2, SERPINB12, ONECUT2, C18orf54, PHLPP1, HMSD, ZNF532, RNF152, FECH, MBD1, SEC11C, PMAIP1, BOD1L2, SERPINB10, ST8SIA3, SERPINB11, DSEL, SERPINB3, MRO, SERPINB8, KDSR, CCBE1, CDH20, NARS1, TCF4, SKA1, SERPINB2, ELAC1, STARD6, SERPINB5, CDH19, SERPINB4, ATP8B1, MAPK4, CCDC102B, TNFRSF11A, WDR7, GRP, CDH7, NEDD4L, RELCH, TMX3, MALT1, TXNL1, MBD2, POLI, VPS4B, LMAN1, ALPK2, ZCCHC2
Column: NIHMS517488-supplement-5.xlsx-del_genes_annotated_HNSC_txt-18q21_2
Caption: to 95 in endometrial cancer; 42% were amplification peaks and 58% were deletion peaks; **Supplementary Table 3**

Genes (44): LPCAT2, LONP2, DNAJA2, CBLN1, N4BP1, CES1, IRX3, TP53TG3B, SIAH1, IRX5, SNX20, ABCC11, HEATR3, SALL1, PHKB, CYLD, ORC6, HDIP1, MYLK3, TOX3, SHCBP1, NETO2, TENT4B, ADCY7, NKD1, IRX6, CAPNS2, ZNF267, GPT2, ABCC12, C16orf78, ITFG1, VPS35, RBL2, AKTIP, ZNF423, RPGRIP1L, TP53TG3C, CNEP1R1, MMP2, SLC6A2, NOD2, FTO, TP53TG3
Column: NIHMS517488-supplement-5.xlsx-del_genes_annotated_HNSC_txt-16q12_1
Caption: to 95 in endometrial cancer; 42% were amplification peaks and 58% were deletion peaks; **Supplementary Table 3**

Genes (86): FTCD, B3GALT5, CFAP410, PCNT, TMPRSS3, CBS, PCP4, PFKL, CSTB, NDUFV3, UMODL1, UBE2G2, ETS2, KRTAP12-4, BACE2, SPATC1L, ZBTB21, MX1, KRTAP10-8, HMGN1, ITGB2, TRAPPC10, C2CD2, COL6A1, SLC37A1, KRTAP10-11, KRTAP10-10, KRTAP10-2, PTTG1IP, LRRC3, PDXK, KRTAP10-4, DIP2A, ADARB1, PWP2, PDE9A, KRTAP10-1, FAM3B, KRTAP10-3, RSPH1, COL18A1, GET1, COL6A2, KRTAP12-1, CRYAA, KRTAP10-6, SUMO3, MX2, TRPM2, PCBP3, GATD3, TFF2, IGSF5, RRP1B, S100B, HSF2BP, KRTAP12-2, RRP1, RIPK4, KRTAP12-3, YBEY, UBASH3A, SLC19A1, LCA5L, AGPAT3, KRTAP10-5, DNMT3L, KRTAP10-12, LSS, KRTAP10-7, POFUT2, C21orf58, SIK1, MCM3AP, TFF3, SLX9, PSMG1, TMPRSS2, TSPEAR, PKNOX1, ABCG1, ICOSLG, TFF1, WDR4, SH3BGR, KRTAP10-9
Column: NIHMS517488-supplement-5.xlsx-del_genes_annotated_HNSC_txt-21q22_3
Caption: to 95 in endometrial cancer; 42% were amplification peaks and 58% were deletion peaks; **Supplementary Table 3**

Genes (13): BCL2L13, CCT8L2, OR11H1, POTEH, GAB4, TMEM121B, XKR3, ATP6V1E1, ADA2, IL17RA, SLC25A18, HDHD5, BID
Column: NIHMS517488-supplement-5.xlsx-del_genes_annotated_HNSC_txt-22q11_21
Caption: to 95 in endometrial cancer; 42% were amplification peaks and 58% were deletion peaks; **Supplementary Table 3**

Genes (56): CPT1B, NUP50, LMF2, TRMU, KLHDC7B, SYCE3, SMC1B, SIRAL2, MAPK8IP2, TBC1D22A, ACR, MAPK11, MAPK12, RABL2B, ARSA, CDPF1, DENND6B, ZBED4, GTSE1, GRAMD4, CERK, PRR5, PLXNB2, KIAA0930, UPK3A, SBF1, TRABD, CIMAP1B, PKDREJ, ARHGAP8, SCO2, PRR5-ARHGAP8, IL17REL, MLC1, CRELD2, MOV10L1, SELENOO, TAFA5, TTC38, PIM3, NCAPH2, TUBGCP6, MIOX, ATXN10, SHANK3, CHKB, ADM2, PPARA, CELSR1, FBLN1, TYMP, ALG12, PANX2, RIBC2, WNT7B, PPP6R2
Column: NIHMS517488-supplement-5.xlsx-del_genes_annotated_HNSC_txt-22q13_31
Caption: to 95 in endometrial cancer; 42% were amplification peaks and 58% were deletion peaks; **Supplementary Table 3**

Genes (18): GPX8, HCN1, FST, ISL1, PARP8, CDC20B, SNX18, MOCS2, NDUFS4, ARL15, HSPB3, ESM1, GZMA, PELO, ITGA2, GZMK, EMB, ITGA1
Column: NIHMS517488-supplement-5.xlsx-del_genes_annotated_HNSC_txt-5p12
Caption: to 95 in endometrial cancer; 42% were amplification peaks and 58% were deletion peaks; **Supplementary Table 3**

Genes (33): THAP4, GPR35, GPC1, AGXT, OTOS, PASK, HDLBP, STK25, PDCD1, DTYMK, OR6B3, NDUFA10, CAPN10, AQP12A, COPS9, MAB21L4, GAL3ST2, MTERF4, PPP1R7, FARP2, NEU4, ANO7, AQP12B, D2HGDH, DUSP28, OR6B2, SNED1, BOK, ATG4B, ANKMY1, KIF1A, RNPEPL1, PRR21
Column: NIHMS517488-supplement-5.xlsx-del_genes_annotated_KIRC_txt-2q37_3
Caption: to 95 in endometrial cancer; 42% were amplification peaks and 58% were deletion peaks; **Supplementary Table 3**

Genes (219): TTC34, TTLL10, TNFRSF1B, CROCC, ATAD3A, ATAD3C, FBXO44, SRARP, HSPB7, PER3, HES2, PGD, CLCN6, PRAMEF14, LZIC, PRAMEF1, CFAP107, GPR153, PADI4, UBE4B, DHRS3, NECAP2, HES4, MORN1, TPRG1L, RERE, DDI2, LRRC38, LRRC47, CELA2A, SLC35E2B, SLC2A7, CPLANE2, PRAMEF2, PADI1, PLCH2, MMP23B, DISP3, NPPA, ANKRD65, AURKAIP1, FBXO6, FAAP20, OR4F5, ESPN, AJAP1, PRAMEF6, PEX10, KLHL17, C1QTNF12, RNF207, KAZN, MFN2, AADACL4, CENPS-CORT, FBXO2, MEGF6, PRAMEF12, MMEL1, TP73, PADI2, PRAMEF15, NBPF1, ARHGEF10L, ATP13A2, GABRD, PRAMEF19, MAD2L2, TNFRSF18, MIIP, ACTRT2, DRAXIN, PERM1, PADI6, UBE2J2, SAMD11, PRAMEF13, SPSB1, CCNL2, KIAA2013, PADI3, CTNNBIP1, FNDC10, DFFB, ARHGEF19, PARK7, GPR157, CTRC, MASP2, PANK4, DNAJC16, ARHGEF16, ERRFI1, PUSL1, PRAMEF9, TAS1R1, KCNAB2, CORT, TNFRSF8, VPS13D, HNRNPCL1, SPATA21, SZRD1, RPL22, CLCNKA, GNB1, SDHB, DFFA, SLC25A34, PRAMEF20, OR4F29, PRAMEF10, FAM131C, TMEM51, PRAMEF17, RER1, CASZ1, PRAMEF22, UTS2, CEP104, DNAJC11, H6PD, AGTRAP, SRM, TNFRSF9, ICMT, PRAMEF11, HES5, AADACL3, PLEKHN1, TARDBP, UQCRHL, SDF4, THAP3, MFAP2, MTHFR, CA6, AGMAT, SKI, PRXL2B, CLSTN1, NPPB, ACAP3, PIK3CD, PEX14, UBIAD1, NPHP4, CCDC27, ACTL8, C1orf159, NOC2L, PLEKHM2, VWA1, NMNAT1, OR4F3, FBXO42, PRAMEF4, ANGPTL7, PRAMEF7, B3GALT6, NADK, FHAD1, PRAMEF8, PDPN, WRAP73, CALML6, SLC45A1, DVL1, SCNN1D, AGRN, PRAMEF5, RBP7, HES3, NOL9, TNFRSF14, ENO1, EPHA2, CFAP74, CASP9, MTOR, SLC2A5, PRKCZ, FBLIM1, MXRA8, C1orf174, CDK11A, CPTP, TMEM201, SSU72, ISG15, RNF223, EXOSC10, MIB2, TMEM240, VAMP3, INTS11, ATAD3B, SPEN, MRPL20, PLEKHG5, TNFRSF25, TAS1R3, ZBTB48, CLCNKB, CDK11B, TMEM52, EFHD2, KIF1B, PLOD1, KLHL21, RCC2, ZBTB17, ACOT7, TMEM82, SLC25A33, TMEM278, CELA2B, CIROZ, TNFRSF4
Column: NIHMS517488-supplement-5.xlsx-del_genes_annotated_KIRC_txt-1p36_23
Caption: to 95 in endometrial cancer; 42% were amplification peaks and 58% were deletion peaks; **Supplementary Table 3**

Genes (43): DNAH1, DUSP7, DCAF1, POC1A, RPL29, PPM1M, UQCC5, STAB1, IQCF3, ABHD14A-ACY1, GPR62, MUSTN1, TEX264, ABHD14B, PCBP4, GLYCTK, ALAS1, SPCS1, GRM2, PARP3, NISCH, ABHD14A, IQCF2, TNNC1, WDR82, ITIH3, GNL3, RBM15B, IQCF1, NT5DC2, TLR9, GLT8D1, ACY1, ITIH4, RAD54L2, IQCF6, RRP9, TWF2, IQCF5, NEK4, SEMA3G, ITIH1, MANF
Column: NIHMS517488-supplement-5.xlsx-del_genes_annotated_KIRC_txt-3p21_2
Caption: to 95 in endometrial cancer; 42% were amplification peaks and 58% were deletion peaks; **Supplementary Table 3**

Genes (8): FRMD4B, TAFA1, TAFA4, TMF1, LMOD3, EOGT, UBA3, ARL6IP5
Column: NIHMS517488-supplement-5.xlsx-del_genes_annotated_KIRC_txt-3p14_1_1
Caption: to 95 in endometrial cancer; 42% were amplification peaks and 58% were deletion peaks; **Supplementary Table 3**

Genes (60): CLDN22, NEK1, FRG2, SAP30, FRG1, HAND2, HPF1, TRAPPC11, MTNR1A, SPCS3, HMGB2, VEGFC, KLKB1, CFAP97, ASB5, CLDN24, TRIML1, DCTD, GALNT7, IRF2, LRP2BP, CASP3, UFSP2, CENPU, SCRG1, STOX2, FBXO8, FAM149A, RWDD4, TRIML2, DUX4, SNX25, GPM6A, AGA, ADAM29, CCDC110, ZFP42, WWC2, NEIL3, CYP4V2, PRIMPOL, HELT, GLRA3, ANKRD37, SORBS2, TLR3, F11, ACSL1, AADAT, PDLIM3, MFAP3L, SPATA4, HPGD, CLCN3, CFAP96, WDR17, SLC25A4, CDKN2AIP, ENPP6, CEP44
Column: NIHMS517488-supplement-5.xlsx-del_genes_annotated_KIRC_txt-4q35_2
Caption: to 95 in endometrial cancer; 42% were amplification peaks and 58% were deletion peaks; **Supplementary Table 3**

Genes (184): EBPL, VPS36, INTS6, LNX2, ZMYM5, TMEM272, ATP8A2, LPAR6, MAB21L1, GJB6, KBTBD6, NUP58, ZAR1L, NUDT15, RCBTB1, RXFP2, KATNAL1, ZC3H13, PARP4, LHFPL6, NBEA, PCDH8, PRR20B, SPATA13, CYSLTR2, PRR20E, CRYL1, PCDH17, CCDC169, LRCH1, NEK5, WDFY2, COG6, ATP12A, SLC7A1, RGCC, HTR2A, MRPS31, TUBA3C, GPALPP1, MED4, PDX1, CKAP2, ATP7B, IFT88, SAP18, FREM2, SMAD9, CNMD, CPAP, SACS, TNFRSF19, FGF9, STOML3, CCNA1, DIAPH3, SERPINE3, HMGB1, EPSTI1, URAD, RNF6, SHISA2, SGCG, PRR20D, DGKH, RPL21, TRIM13, GTF3A, USPL1, CCDC70, WASF3, SERTM1, UFM1, SPRYD7, MIPEP, CCDC169-SOHLH2, SERP2, GPR12, FNDC3A, DLEU7, MRPL57, DHRS12, FRY, STARD13, RUBCNL, SLC25A30, ESD, COG3, CBY2, AMER2, B3GLCT, MICU2, TPTE2, MLNR, ENOX1, GJB2, CSNK1A1L, ZMYM2, KCTD4, CDK8, SIAH3, EEF1AKMT1, CDX2, TEX26, FLT1, SPART, IL17D, MTIF3, WBP4, TTL, GJA3, GSX1, EXOSC8, C1QTNF9B, N4BP2L2, USP12, FAM216B, PSPC1, KBTBD7, PDS5B, SOHLH2, DCLK1, MEDAG, NEK3, ALG5, ERICH6B, FOXO1, RCBTB2, AKAP11, PAN3, TSC22D1, DNAJC15, CPB2, CDADC1, UTP14C, LACC1, PRR20C, UBL3, NAA16, ELF1, SUCLA2, LATS2, TNFSF11, ARL11, VWA8, ZDHHC20, MTMR6, FAM124A, GTF2F2, MTRF1, SKA3, RNASEH2B, THSD1, KPNA3, SLC25A15, HSPH1, SLC46A3, ALOX5AP, PROSER1, PABPC3, SUGT1, TPT1, N4BP2L1, NUFIP1, TRPC4, ALG11, NHLRC3, POMP, POLR1D, XPO4, OLFM4, SUPT20H, KL, HNRNPA1L2, CAB39L, RASL11A, RFXAP, MTUS2, CCDC122, C1QTNF9, KCNRG, ITM2B, POSTN, RFC3
Column: NIHMS517488-supplement-5.xlsx-del_genes_annotated_KIRC_txt-13q14_13
Caption: to 95 in endometrial cancer; 42% were amplification peaks and 58% were deletion peaks; **Supplementary Table 3**

Genes (279): PRAMEF20, AUNIP, EFHD2, EPHA2, RNF19B, CLCNKB, TMEM51, SESN2, MUL1, ACTL8, TSLIG1, ID3, PRAMEF22, LIN28A, PRAMEF9, GPR3, TRNAU1AP, FAM110D, TAS1R2, SNRNP40, CLIC4, PRAMEF19, RCC1, PDIK1L, PRAMEF14, GALE, AHDC1, PADI6, SRARP, SDHB, TMEM234, ZCCHC17, TMCO4, KHDRBS1, RSRP1, LDLRAD2, ECE1, CELA2A, AKR7L, PLA2G2D, HSPG2, FABP3, EIF4G3, HMGN2, TAF12, MAN1C1, EXTL1, ZNF436, FGR, FAM43B, AK2, EPB41, PRAMEF5, ATP5IF1, UQCRHL, SYNC, CCDC28B, PRAMEF15, PEF1, CELA2B, IGSF21, ARHGEF19, PPP1R8, RUNX3, EPHB2, HSPB7, PADI4, ADGRB2, KIF17, FAM76A, DHDDS, HTR1D, PRAMEF6, DNAJC8, RPL11, TMEM222, MED18, IFFO2, NUDC, HPCA, DDI2, MYOM3, ELOA, DDOST, PITHD1, CDA, YTHDF2, TCEA3, WNT4, PHC2, TMEM200B, EIF3I, STX12, CELA3B, TENT5B, MAP3K6, ASAP3, PRAMEF12, AKR7A2, SH3BGRL3, XKR8, HMGCL, MATN1, USP48, PAQR7, ZDHHC18, SH2D5, SFN, RPS6KA1, EYA3, THEMIS2, PADI2, CNKSR1, PAX7, ZSCAN20, FUCA1, HP1BP3, SPATA21, CAMK2N1, YARS1, TSSK3, SYTL1, PLA2G2A, PTAFR, NECAP2, FAM167B, AADACL3, SRRM1, FBXO42, PRAMEF1, STPG1, CD52, PRAMEF10, SYF2, PRAMEF2, IQCC, LUZP1, SPOCD1, PADI1, STMN1, SZRD1, VWA5B1, FNDC5, PLA2G5, NCMAP, PNRC2, TMEM54, CRYBG2, IFI6, MICOS10-NBL1, RHCE, RAB42, C1QC, LYPLA2, SELENON, ZBTB40, E2F2, PRAMEF11, TRNP1, RCC2, TXLNA, PRAMEF4, NKAIN1, MACO1, NBPF3, CPLANE2, TRIM62, WDTC1, SLC9A1, OTUD3, ARHGEF10L, DCDC2B, TMEM50A, UBR4, NHSL3, ALDH4A1, LRRC38, IFNLR1, S100PBP, MECR, SERINC2, PRAMEF8, SDC3, ZBTB8A, CELA3A, PDPN, UBXN11, ZNF593, MTFR1L, EMC1, ZBTB8B, NIPAL3, SRSF4, KPNA6, RPA2, GMEB1, PLA2G2F, ZNF362, ZNF683, NBPF1, CFAP107, CD164L2, OPRD1, GPATCH3, MRTO4, CNR2, CATSPER4, LCK, FHAD1, TMEM39B, TMEM82, AADACL4, PIGV, MARCKSL1, PRAMEF7, PLA2G2C, IL22RA1, KAZN, PUM1, FAM131C, CAPZB, RHD, HTR6, HCRTR1, EPHA8, AGMAT, C1QA, DNAJC16, CASP9, SLC66A1, UBXN10, PTP4A2, TRIM63, LAPTM5, CEP85, NR0B2, PINK1, PLEKHM2, KDF1, GPN2, PTPRU, MFAP2, SPEN, SLC30A2, TINAGL1, PRAMEF13, PLA2G2E, HNRNPR, ATP13A2, CTRC, GRHL3, PRAMEF17, RCAN3, CROCC, SLC25A34, PAFAH2, LDLRAP1, SMPDL3B, MICOS10, ZBTB17, BSDC1, ALPL, AKR7A3, C1QB, CLCNKA, RAP1GAP, KLHDC7A, SRSF10, PHACTR4, NBL1, FBLIM1, RBBP4, CDC42, PADI3, COL16A1, WASF2, RNF186, FCN3, HNRNPCL1
Column: NIHMS517488-supplement-5.xlsx-del_genes_annotated_KIRC_txt-1p35_3
Caption: to 95 in endometrial cancer; 42% were amplification peaks and 58% were deletion peaks; **Supplementary Table 3**

Genes (138): AFAP1L2, NSMCE4A, ACADSB, PNLIPRP3, BBIP1, TECTB, ZRANB1, NKX6-2, FAM24B, SPRN, CPXM2, ARMS2, GLRX3, CTBP2, ZNF511, C10orf120, PLEKHA1, ABLIM1, EEF1AKMT2, ADD3, SPMIP5, INPP5F, EBF3, BCCIP, CYP2E1, UTF1, PSTK, HMX3, MTG1, DCLRE1A, HSPA12A, INPP5A, FANK1, KCNK18, CCDC186, BAG3, ABRAXAS2, DENND10, CCDC172, NKX1-2, NPS, EDRF1, NRAP, TEX36, TIAL1, EIF3A, TUBGCP2, PRAP1, BTBD16, ADGRA1, BNIP3, XPNPEP1, PNLIP, VTI1A, PNLIPRP2, MGMT, GFRA1, RAB11FIP2, PRDX3, PPP2R2D, TCERG1L, VENTX, LRRC27, SHTN1, PTPRE, CALY, ADRB1, TRUB1, TACC2, NANOS1, DUX4, HABP2, DMBT1, LHPP, PNLIPRP1, BUB3, CACUL1, CFAP46, C10orf88, SHOC2, SEC23IP, GRK5, HTRA1, ECHS1, GPR26, MKI67, WDR11, PLPP4, FAM24A, PRLHR, OAT, MMP21, KNDC1, ENO4, VWA2, RGS10, PDCD4, PLEKHS1, FRG2B, SFXN4, HMX2, C10orf90, CLRN3, MXI1, DOCK1, SYCE1, FHIP2A, FUOM, ADAM12, VAX1, RBM20, STK32C, GPAM, ADRA2A, FOXI2, ADAM8, ATE1, NHLRC2, DPYSL4, UROS, FAM204A, PDZD8, SMC3, ACSL5, INSYN2A, MCMBP, CUZD1, FAM53B, PAOX, EMX2, ZDHHC6, IKZF5, DUSP5, CHST15, SLC18A2, DHX32, JAKMIP3, CASP7
Column: NIHMS517488-supplement-5.xlsx-del_genes_annotated_KIRC_txt-10q26_13
Caption: to 95 in endometrial cancer; 42% were amplification peaks and 58% were deletion peaks; **Supplementary Table 3**

Genes (7): PXK, PDHB, KCTD6, FAM3D, FAM107A, ACOX2, CFAP20DC
Column: NIHMS517488-supplement-5.xlsx-del_genes_annotated_KIRC_txt-3p14_2
Caption: to 95 in endometrial cancer; 42% were amplification peaks and 58% were deletion peaks; **Supplementary Table 3**

Genes (25): CTAG2, DKC1, IL9R, TMLHE, MTCP1, SMIM9, G6PD, CMC4, RAB39B, F8, F8A2, IKBKG, CLIC2, F8A1, FAM3A, VAMP7, GAB3, BRCC3, VBP1, FUNDC2, SPRY3, H2AB1, MPP1, CTAG1B, H2AB2
Column: NIHMS517488-supplement-5.xlsx-del_genes_annotated_KIRC_txt-Xq28
Caption: to 95 in endometrial cancer; 42% were amplification peaks and 58% were deletion peaks; **Supplementary Table 3**

Genes (23): CGA, SMIM8, ZNF292, C6orf163, ANKRD6, CFAP206, PNRC1, SLC35A1, HTR1E, RARS2, GJB7, CNR1, UBE2J1, SRSF12, AKIRIN2, RNGTT, LYRM2, PM20D2, SPACA1, RRAGD, ORC3, GABRR1, GABRR2
Column: NIHMS517488-supplement-5.xlsx-del_genes_annotated_KIRC_txt-6q15
Caption: to 95 in endometrial cancer; 42% were amplification peaks and 58% were deletion peaks; **Supplementary Table 3**

Genes (109): WDR18, PRTN3, MED16, SBNO2, NFIC, MFSD12, GPX4, RPS15, ADAMTSL5, ADAT3, LINGO3, ARHGAP45, GRIN3B, GNG7, SGTA, OAZ1, SF3A2, ABCA7, PEAK3, EFNA2, UQCR11, C19orf25, SCAMP4, PTBP1, AMH, TCF3, NCLN, SMIM24, NMRK2, ZBTB7A, APC2, AZU1, TMPRSS9, DIRAS1, ZNF555, GAMT, MBD3, SPPL2B, DAZAP1, R3HDM4, ATCAY, APBA3, REXO1, CIRBP, REEP6, IZUMO4, MOB3A, ZNF77, CBARP, MAP2K2, TLE5, ZNF556, PLEKHJ1, HMG20B, NDUFS7, PIP5K1C, TLE2, TLE6, PLPPR3, JSRP1, GIPC3, FZR1, CFD, CNN2, S1PR4, GNA15, BTBD2, ATP5F1D, THOP1, GADD45B, ATP8B3, TIMM13, MIDN, ARID3A, LMNB2, PLK5, FAM174C, CSNK1G2, PCSK4, DAPK3, TEKTIP1, DOHH, KISS1R, ELANE, CELF5, TJP3, MKNK2, TMEM259, ABHD17A, ONECUT3, KLF16, GNA11, SLC39A3, MATK, ANKRD24, ZNF57, CACTIN, LSM7, TBXA2R, POLR2E, CREB3L3, MEX3D, ZNF554, ZFR2, RAX2, EEF2, MRPL54, PIAS4, AP3D1
Column: NIHMS517488-supplement-5.xlsx-del_genes_annotated_KIRC_txt-19p13_3
Caption: to 95 in endometrial cancer; 42% were amplification peaks and 58% were deletion peaks; **Supplementary Table 3**

Genes (201): ISY1, DNAJC13, ABHD10, TPRA1, UMPS, NCK1, SEMA5B, TF, GAP43, GRAMD1C, CHCHD6, ARHGAP31, ESYT3, CD80, ROPN1B, ALDH1L1, GATA2, WDR5B, CLDN18, PRR23C, HACD2, SLC35G2, ROPN1, STAG1, MCM2, RAB7A, TOPBP1, DRD3, ADCY5, PARP9, TEX55, RPN1, SIDT1, TXNRD3, CCDC191, CD200R1L, PPP2R3A, GUCA1C, CCDC14, ZNF148, ACAD9, DPPA2, COL6A6, UPK1B, CD96, PARP15, NECTIN3, CSTA, KALRN, DBR1, SNX4, HEG1, PLXND1, ASTE1, PARP14, RHO, FSTL1, RMP64, STXBP5L, COX17, SRPRB, PRR23B, ANAPC13, PDIA5, ISY1-RAB43, MIX23, ARGFX, PLXNA1, CD200, ZDHHC23, H1-10, ABTB1, H1-8, TAGLN3, MRPS22, IFT122, COPB2, GTF2E1, C3orf52, PLCXD2, CEP70, MUC13, ZXDC, KPNA1, ARMC8, GOLGB1, GSK3B, POPDC2, IL20RB, CFAP44, TRH, PCCB, FOXL2NB, SEC61A1, CFAP91, POLQ, GCSAM, KLF15, MGLL, UBA5, CFAP100, CEP63, MSL2, CD200R1, LSAMP, UROC1, ATP2C1, CDV3, CASR, SLC12A8, FOXL2, PRR23A, ADPRH, BTLA, PIK3CB, CHST13, FBXO40, A4GNT, NEK11, HSPBAP1, TMEM108, HGD, ACAD11, BFSP2, EAF2, CFAP92, ITGB5, TIMMDC1, COL6A5, ZBED2, KBTBD12, PIK3R4, RAB6B, PHLDB2, ZNF80, DNAJB8, CCDC80, OSBPL11, MBD4, POGLUT1, RAB43, C3orf22, IGSF11, QTRT2, B4GALT4, COPG1, ATP6V1A, NAA50, SLC35A5, BOC, CD86, MYLK, MRAS, GPR156, NPHP3, GP9, TMCC1, MRPL3, IQCB1, AMOTL2, USF3, EFCC1, EPHB1, HMCES, NR1I2, DPPA4, NME9, CPNE4, TIGIT, PLA1A, RYK, HCLS1, NUDT16, SLC41A3, TMPRSS7, DZIP1L, LRRC58, CNBP, SLC9C1, PODXL2, DTX3L, ACP3, SLC15A2, EFCAB12, SLC49A4, SEC22A, FAIM, RABL3, ILDR1, NDUFB4, KY, TMEM39A, ALG1L2, EEFSEC, ATG3, GTPBP8, MORC1, SPICE1, SLCO2A1, SOX14, FAM162A
Column: NIHMS517488-supplement-5.xlsx-del_genes_annotated_KIRC_txt-3q21_3
Caption: to 95 in endometrial cancer; 42% were amplification peaks and 58% were deletion peaks; **Supplementary Table 3**

Genes (21): RPL24, ADGRG7, TMEM45A, ZPLD1, FILIP1L, NXPE3, ZBTB11, CMSS1, NFKBIZ, CEP97, TOMM70, TFG, SENP7, PCNP, TBC1D23, TRMT10C, LNP1, NIT2, COL8A1, IMPG2, ABI3BP
Column: NIHMS517488-supplement-5.xlsx-del_genes_annotated_KIRC_txt-3q12_1
Caption: to 95 in endometrial cancer; 42% were amplification peaks and 58% were deletion peaks; **Supplementary Table 3**

Genes (20): PRB4, BORCS5, CREBL2, MANSC1, BCL2L14, DDX47, DUSP16, APOLD1, PRB2, HEBP1, ETV6, PRB3, FAM234B, GPR19, EMP1, LRP6, GPRC5A, GPRC5D, GSG1, PRB1
Column: NIHMS517488-supplement-5.xlsx-del_genes_annotated_LAML_txt-12p13_2
Caption: to 95 in endometrial cancer; 42% were amplification peaks and 58% were deletion peaks; **Supplementary Table 3**

Genes (8): ATAD5, EVI2B, CRLF3, EVI2A, ADAP2, RNF135, OMG, TEFM
Column: NIHMS517488-supplement-5.xlsx-del_genes_annotated_LAML_txt-17q11_2
Caption: to 95 in endometrial cancer; 42% were amplification peaks and 58% were deletion peaks; **Supplementary Table 3**

Genes (7): SEH1L, CEP76, CEP192, PRELID3A, PSMG2, SPIRE1, PTPN2
Column: NIHMS517488-supplement-5.xlsx-del_genes_annotated_LAML_txt-18p11_21
Caption: to 95 in endometrial cancer; 42% were amplification peaks and 58% were deletion peaks; **Supplementary Table 3**

Genes (9): EIF4E3, GXYLT2, EBLN2, RYBP, PDZRN3, GPR27, SHQ1, PROK2, PPP4R2
Column: NIHMS517488-supplement-5.xlsx-del_genes_annotated_LAML_txt-3p13
Caption: to 95 in endometrial cancer; 42% were amplification peaks and 58% were deletion peaks; **Supplementary Table 3**

Genes (157): SLC9A5, MTSS2, PDF, HYDIN, EDC4, MAF, PKD1L2, ATXN1L, CMC2, CNTNAP4, HP, CA7, TMED6, COG8, PHLPP2, C16orf46, ESRP2, PDPR, FHOD1, HSD17B2, DDX19B, GCSH, PSMD7, CES3, NQO1, SDR42E1, PHAF1, PLCG2, MPHOSPH6, GABARAPL2, CHST6, RANBP10, ATP6V0D1, LRRC36, TMEM208, PSKH1, CHST5, TMEM170A, DYNC1LI2, AARS1, UTP4, LCAT, VPS4A, CLEC18A, HPR, VAT1L, NOL3, PMFBP1, DHODH, PLEKHG4, NUTF2, KARS1, ZNF821, CHTF8, ADAMTS18, CHST4, MARVELD3, TERB1, TMEM231, SMPD3, CES4A, ZNRF1, AGRP, PKD1L3, CMTR2, CLEC18B, TPPP3, MATCAP1, CENPT, RFWD3, CIAO2B, HAS3, EXOC3L1, RRAD, ZFP1, PARD6A, SLC7A6OS, TSNAXIP1, FCSK, DUS2, IL34, ZDHHC1, GLG1, DYNLRB2, B3GNT9, NOB1, NUDT7, ZFP90, NIP7, CDH16, DHX38, E2F4, PDP2, ACD, CFDP1, CMIP, CENPN, MLKL, GAN, HSD11B2, ATMIN, PLA2G15, ELMO3, FBXL8, SYCE1L, DPEP2, NRN1L, CALB2, CARMIL2, MON1B, SF3B3, FA2H, CLEC18C, DDX19A, CES2, RIPOR1, NFAT5, ADAT1, THAP11, WDR59, CTRB1, HSF4, TERF2IP, TXNL4B, COG4, TRADD, SLC12A4, LDHD, ST3GAL2, TANGO6, DPEP3, BCO1, KCTD19, SNTB2, CTRL, CYB5B, NAE1, VAC14, WWP2, DDX28, CDH3, PSMB10, AP1G1, TAT, ZNF23, CTRB2, NFATC3, BCAR1, CLEC3A, SLC7A6, ENKD1, C16orf86, ZNF19, ZFHX3, EXOSC6, TERF2, GFOD2
Column: NIHMS517488-supplement-5.xlsx-del_genes_annotated_LAML_txt-16q22_1
Caption: to 95 in endometrial cancer; 42% were amplification peaks and 58% were deletion peaks; **Supplementary Table 3**

Genes (20): TMCC3, CEP83, UBE2N, LUM, BTG1, NUDT4, PLXNC1, EPYC, NR2C1, KERA, DCN, NUDT4B, NDUFA12, PLEKHG7, FGD6, CCER1, SOCS2, EEA1, MRPL42, CRADD
Column: NIHMS517488-supplement-5.xlsx-del_genes_annotated_LAML_txt-12q21_33
Caption: to 95 in endometrial cancer; 42% were amplification peaks and 58% were deletion peaks; **Supplementary Table 3**

Genes (109): SCARF1, UBE2G1, INPP5K, INCA1, CYB5D2, PFN1, RTN4RL1, SLC43A2, SLC25A11, CXCL16, TLCD3A, PITPNA, MINK1, C1QBP, GP1BA, MYO1C, TRPV1, SERPINF1, RFLNB, GGT6, SLC52A1, GLOD4, SPNS3, PLD2, OR1E2, P2RX5, SERPINF2, OR1A1, SGSM2, ENO3, RPAIN, SCIMP, KIF1C, ANKFY1, SPATA22, RABEP1, BHLHA9, ZMYND15, OR1A2, PRPF8, DOC2B, CAMKK1, ASPA, CAMTA2, C17orf107, PSMB6, ZFP3, DPH1, SMG6, SRR, MED11, GEMIN4, CHRNE, ZZEF1, P2RX1, SPAG7, VPS53, OR3A3, SHPK, OVCA2, OR1D2, EMC6, NCBP3, GLTPD2, ZNF594, ARRB2, TIMM22, RAP1GAP2, WDR81, VMO1, LIAT1, OR1D5, YWHAE, ZNF232, ALOX15, ABR, RPA1, PELP1, MRM3, ATP2A3, HIC1, HASPIN, PAFAH1B1, TM4SF5, CTNS, NXN, TRPV3, OR1D4, MNT, RPH3AL, CRK, TLCD2, TRARG1, ITGAE, DHX33, SMTNL2, OR1G1, OR1E1, OR3A2, TSR1, RILP, RNF167, USP6, SPNS2, MYBBP1A, METTL16, OR3A1, TAX1BP3, NUP88
Column: NIHMS517488-supplement-5.xlsx-del_genes_annotated_LAML_txt-17p13_3
Caption: to 95 in endometrial cancer; 42% were amplification peaks and 58% were deletion peaks; **Supplementary Table 3**

Genes (241): IL13, SEC24A, MYOZ3, PCDHGB7, YIPF5, CSF2, PSD2, HNRNPA0, HSPA9, RBM22, IL9, CCDC69, PCDH12, STK32A, PCDHA4, PCDHGA11, PCDHB16, LRRTM2, GPR151, DCANP1, SLC23A1, PCDHB13, REEP2, ANKHD1, HMHB1, TXNDC15, SPINK5, IRGM, PCDHGA2, FAM53C, PPARGC1B, PCDHB12, RBM27, ACSL6, PCDHGA7, CSF1R, ANXA6, HBEGF, NDST1, CAMK2A, SLC36A3, AFF4, MYOT, PCDHB5, DIAPH1, KLHL3, PCDHA10, VDAC1, PCDHA1, DNAJC18, PITX1, NEUROG1, PCDHAC1, ZMAT2, IL17B, GNPDA1, TIGD6, CTNNA1, SPINK1, HARS2, PLAC8L1, PCDHGA5, PCDHA12, POU4F3, PAIP2, PDGFRB, C5orf46, PCDHGB2, LECT2, PCDHB1, PCDHGA3, PCDHA11, ARAP3, SRA1, CXCL14, CDC23, LARS1, CSNK1A1, SLC26A2, TGFBI, TNIP1, PCDHB7, PCDHGB5, GFRA3, APBB3, PCDHGA9, PCDHA5, WNT8A, SH3TC2, CYSTM1, SCGB3A2, FCHSD1, CXXC5, GRPEL2, ARSI, FGF1, MACROH2A1, PCDHB11, TCOF1, DDX46, SIL1, PCDHB10, IL5, PCDH1, PCDHGB1, PCDHA6, DPYSL3, SPINK6, RPS14, SLC22A4, SPINK9, CAMLG, XTBD1, PCDHA8, ETF1, IRF1, PCDHA2, GDF9, PCDHB14, SHROOM1, CD14, MATR3, ANKHD1-EIF4EBP3, SOWAHA, FNIP1, PCDHB2, TCF7, PCDHB15, LEAP2, PCDHB6, ZCCHC10, PCDHGA4, HTR4, PCDHGA6, TMCO6, PCDHB3, AFAP1L1, GM2A, SLC22A5, CATSPER3, SH3RF2, PCDHA7, CDKL3, SPOCK1, SAR1B, SKP1, PCYOX1L, SYNPO, ECSCR, TRPC7, SMAD5, ARHGEF37, SLC36A2, UBE2D2, PCDHA9, SLC25A48, IL4, PCDHGC3, KIF3A, PCDHGC5, PCDHGA1, NRG2, SPINK14, MZB1, FSTL4, FAM13B, ARHGAP26, CDC25C, RNF14, IL3, HMGXB3, NDFIP1, STING1, PCBD2, RAD50, ADRB2, NME5, PPP2R2B, FBXO38, PCDHB4, PCDHAC2, PCDHA3, KIF20A, NDUFA2, P4HA2, SLC36A1, HARS1, PCDHGC4, DELE1, SLC6A7, CD74, UBE2B, PKD2L2, RELL2, TCERG1, SLC35A4, TAF7, GPX3, PPP2CA, SPINK13, SPATA24, PCDHGB4, ABLIM3, SLC4A9, C5orf15, C5orf24, SMIM3, PCDHGA8, PCDHGB3, PCDHB9, KCTD16, PCDHB8, SPINK7, WDR55, PFDN1, PROB1, PDLIM4, EGR1, NR3C1, PCDHGB6, PDE6A, DCTN4, CCNI2, PCDHGA10, SPRY4, SLC25A2, GRXCR2, EIF4EBP3, HSPA4, IGIP, PCDHGA12, PURA, UQCRQ, JAKMIP2, PRELID2, IK, DND1, FAT2, PCDHA13, CDX1, TIFAB
Column: NIHMS517488-supplement-5.xlsx-del_genes_annotated_LAML_txt-5q31_2
Caption: to 95 in endometrial cancer; 42% were amplification peaks and 58% were deletion peaks; **Supplementary Table 3**

Genes (68): CCDC184, LMBR1L, KCNH3, CACNB3, VDR, GPD1, AQP5, NCKAP5L, ASIC1, OR8S1, C1QL4, ZNF641, DNAJC22, TMBIM6, TUBA1A, TUBA1B, SLC48A1, FAM186A, FAIM2, SLC38A4, RND1, RAPGEF3, FMNL3, WNT1, BCDIN3D, COL2A1, OR10AD1, RACGAP1, TUBA1C, COX14, ANP32D, LIMA1, PCED1B, MCRS1, ASB8, LALBA, PRPF40B, PFKM, RHEBL1, DDX23, RPAP3, SLC38A1, ARF3, PRKAG1, DRC2, SLC38A2, LARP4, CERS5, ADCY6, LYLDT1, FAM186B, PRPH, WNT10B, KANSL2, TMEM106C, DHH, DDN, FKBP11, AMIGO2, SPATS2, CCNT1, AQP6, TROAP, SMARCD1, SENP1, H1-7, ENDOU, AQP2
Column: NIHMS517488-supplement-5.xlsx-del_genes_annotated_LAML_txt-12q13_11
Caption: to 95 in endometrial cancer; 42% were amplification peaks and 58% were deletion peaks; **Supplementary Table 3**

Genes (21): LSMEM1, COG5, IFRD1, DOCK4, HBP1, PNPLA8, LAMB1, DLD, THAP5, CBLL1, GPR22, DNAJB9, NRCAM, LAMB4, SLC26A4, DUS4L, ZNF277, LRRN3, PRKAR2B, BCAP29, SLC26A3
Column: NIHMS517488-supplement-5.xlsx-del_genes_annotated_LAML_txt-7q31_1
Caption: to 95 in endometrial cancer; 42% were amplification peaks and 58% were deletion peaks; **Supplementary Table 3**

Genes (73): FIBIN, LDLRAD3, DCDC1, SYT13, IMMP1L, CAPRIN1, CSTF3, FJX1, TCP11L1, COMMD9, LRRC4C, APIP, CD82, C11orf96, FSHB, ELF5, EIF3M, TRAF6, PRR5L, CCDC73, LIN7C, LUZP2, RCN1, DNAJC24, QSER1, ANO3, KCNA4, API5, HSD17B12, KIF18A, MUC15, CRY2, EHF, SLC1A2, CD59, TSPAN18, HIPK3, FBXO3, CAT, TRIM44, ARL14EP, CD44, ALKBH3, PDHX, SLC5A12, SLC35C1, BBOX1, LMO2, MAPK8IP1, LGR4, BDNF, PRRG4, TP53I11, EXT2, ELP4, PAX6, ACCS, DEPDC7, METTL15, IFTAP, ACCSL, KIAA1549L, ALX4, CHST1, RAG1, FREY1, MPPED2, NAT10, TTC17, C11orf91, ABTB2, CCDC34, PAMR1
Column: NIHMS517488-supplement-5.xlsx-del_genes_annotated_LAML_txt-11p13
Caption: to 95 in endometrial cancer; 42% were amplification peaks and 58% were deletion peaks; **Supplementary Table 3**

Genes (49): PLK2, NDUFS4, CDC20B, MCIDAS, TMEM267, C5orf34, ZBTB35, ANXA2R, ISL1, EMB, MRPS30, NNT, MIER3, SLC38A9, HCN1, PELO, GZMA, GPBP1, HMGCS1, ITGA1, SNX18, IL31RA, MOCS2, ESM1, CCL28, GAPT, SETD9, ITGA2, MTREX, ANKRD55, GHR, FST, RAB3C, CCDC152, CCNO, GZMK, FGF10, DDX4, PAIP1, NIM1K, PARP8, SELENOP, DHX29, ACTBL2, GPX8, ARL15, HSPB3, PLPP1, IL6ST
Column: NIHMS517488-supplement-5.xlsx-del_genes_annotated_LAML_txt-5q11_2
Caption: to 95 in endometrial cancer; 42% were amplification peaks and 58% were deletion peaks; **Supplementary Table 3**

Paper: PMC3966983 (part 8 of 12)
